Paper: PMC10567870
Source: Rummagene, which extracts columns of genes from supplementary tables. Genes are given as human symbols even where the study used another organism, and not in the table's order.

Column: 414_2023_3069_MOESM1_ESM.docx-0-gene
Caption: and their associated genes including their function, chosen for analysis, are displayed in Table **S1**  ESM 1
Genes (20): ABTB3, C16orf54, CDH26, DMRTA2, FAM43A, FNDC1, HOXB3, HOXD12, HOXD9, LTBP3, MAFG, MAP3K14, RAB11FIP3, RNF207, S1PR4, SLC12A8, SLC1A2, SLC6A6, TPI1, WBP1L
